Paper: PMC2714184
Source: Rummagene, which extracts columns of genes from supplementary tables. Genes are given as human symbols even where the study used another organism, and not in the table's order.

Column: pone.0006468.s007.doc-0-Gene
Caption: were performed as previously described [7]. Primer sequences and annealing temperatures are shown in **Table S3**  Semiquantitative RT-PCR primers.(0.04 MB DOC)  Click here for additional data file
Genes (12): AFP, ALB, CYP2B6, CYP3A7, GAPDH, KRT18, KRT7, KRT8, NANOG, PCK2, SERPINA1, TAT

Column: pone.0006468.s008.doc-0-Gene
Caption: previously described [7]. Primer sequences and annealing temperatures are shown in Table S3 and **S4**  Quantitative RT-PCR primers.(0.04 MB DOC)  Click here for additional data file
Genes (6): AFP, ALB, CEBPA, FOXA2, GAPDH, HNF4A
